Paper: PMC4615576
Source: Rummagene, which extracts columns of genes from supplementary tables. Genes are given as human symbols even where the study used another organism, and not in the table's order.

Column: v1.xml-Table_2-Gene
Genes (14): CASP8 COX11 FGFR2 LSP1 MAP3K1 NOTCH2 RAD51B RALY SLC4A7 TERT TOX3 USHBP1 ZMIZ1 ZNF365
